Paper: PMC11359769
Gene lists read by software from the paper's tables and supplementary files (Rummagene). Names were converted to human gene symbols, whatever the organism studied; row order is not kept.

Column: mmc4.xlsx-rapamycin-control-Gene_Name
Genes (187): PVR, HSP90AB1, MCM5, FHL2, MCM2, FAHD1, FASN, VAT1, HAT1, SMC2, MVP, FLNA, FLNB, SH3BGRL3, FEN1, RPA1, PSIP1, RRM2, PNP, ANGPTL4, PPP1R13L, YWHAH, LAMP2, PAPSS2, VASP, HSPH1, TAGLN, MYADM, HBA1, ARHGDIA, ARL6IP5, ICAM1, HSPA4L, IQGAP3, DDX21, SERPINB9, GSTM3, PLXNA2, PGK1, RFC2, RPL3, FBLIM1, CD59, ACTN4, EFEMP1, FOXK1, CKAP4, RTN4, MSH6, TCEA1, DUT, S100A16, GBE1, RBMS2, PLEC, ERO1A, CD81, EPB41L3, BCAP31, TGFB1I1, ANXA2, PGM2L1, CHMP1B, YWHAB, CDC42, A2M, BMP6, VCAM1, VPS41, CDK1, PALM2AKAP2, PRDX5, DHFR, MYCT1, PLS3, CSRP1, PODXL, HBB, KRT10, DNMT1, MTPN, AHNAK, RRM1, DYSF, ATG9A, MX1, DCTN2, EOGT, ACTN1, FBLN1, CFL1, MCM4, PDLIM5, RPS28, ANXA5, TAP1, H1-10, AKAP12, CTSB, NEXN, P4HA2, MCAM, GMPS, PCNA, HNRNPC, RPL29, PUDP, MOV10, ANGPT2, ITGB1, CD55, SOD1, CD44, NDRG1, ABCB1, ITGAV, EEF1A1, MYL9, SUN2, THBD, TECR, F2, SMC4, ITGB3, HNRNPA2B1, SNX9, MAN2A1, EDIL3, RRAS, TGFBI, CALU, SULF1, MCM6, CDH2, WDR1, CD151, OCIAD2, LTF, TRIO, H2AZ2, ZYX, CALM3, CAP1, MSN, GOLM1, TYMS, PDLIM7, ITGA2, NNMT, ATP1B1, ABCF2, S100A6, MTREX, TPM1, POSTN, MCM3, LGALS1, HMGA1, EEF2, ZNF185, GIMAP4, PSAT1, NASP, PRELP, PROCR, ANXA1, AIF1L, CD9, EHD2, PCDH1, STAT1, GTF2I, CALD1, BMX, KPNA2, TBL3, DNAJC7, MAPRE2, IFI16, RPL36A, MCM7, COL4A1, COL4A2, CLIC4, COL5A1, PHLDB1, TAGLN2
